Paper: PMC11758487
Gene lists read by software from the paper's tables and supplementary files (Rummagene). Names were converted to human gene symbols, whatever the organism studied; row order is not kept.

Column: v1.xml-Table_1-Gene
Genes (11): YTHDF2, ALKBH5, PUS3, NSUN2, FTO, NAT10, TRIT1, PUS7, TRMT10A, METTL14, METTL3
